Paper: PMC11341292
Gene lists read by software from the paper's tables and supplementary files (Rummagene). Names were converted to human gene symbols, whatever the organism studied; row order is not kept.

Column: mmc2.xlsx-PPI-node1
Genes (264): DAGLA, BCAP31, CTSB, FGD6, LACTB, GPD2, FANCD2, ACP2, FANCI, P2RX4, NCAPG2, HS3ST2, FMN1, GIT2, ADPGK, CNDP2, TPX2, ABHD12, MME, HK3, PLD3, NUMB, FGL2, ALOX5, BCAT1, PCSK6, CCL3, LIMK1, SLC26A11, RNF130, NR1H3, ANLN, TMEM37, NUSAP1, BLOC1S2, CD36, ADAM9, CTSS, CPM, CEP85, ANPEP, ATP6V0D2, PTPRJ, KMO, CCR1, GNPTAB, ARRDC4, NABP1, GPNMB, DHRS9, NCAPG, MYO5A, STK38, ATP6V0D1, FGR, DMXL2, FTL, PRC1, LILRB4, RACGAP1, PLIN2, CTSL, CCRL2, CTNS, KIF14, CD300A, CD84, SPP1, CNIH3, NCSTN, SGK1, B4GALT5, APOBR, SLC11A1, MAPKAP1, GALNS, NRP2, IGF2R, RRAGD, P2RX7, TIMELESS, CD83, BUB1, HMMR, TNFRSF9, TTLL4, PBK, STX4, LHFPL2, KNL1, ATP11A, SIGLEC15, GUSB, PPARG, GGA2, SKA3, DNAJC5B, ITGB7, GSAP, ATP6V0C, PLBD1, ATG7, HPGD, SPAG5, BTK, HK2, IRF8, NCF2, CYP27A1, HOXA2, GRK3, SCD, MS4A6E, IL1RN, MAPK13, CLMN, CA2, MKI67, DUSP10, GALNT6, ITGAX, MMD, CD180, GLA, ASAP1, NPC1, ACER3, ATP6V1A, ACP5, GM2A, GPR137B, LCP1, NCEH1, FGF2, FNIP2, SPN, GALC, DAPK1, DOCK2, PLEK, CEP55, ACSL1, GLB1, CDCA2, ATP6V1B2, HM13, LAPTM5, ITGAL, MELK, RETREG1, FERMT3, NUP210, APOC1, ADGRE2, ATP6V1H, SYK, HEXB, CREG1, PLAUR, CENPF, DOCK4, MITF, ITGAM, CIT, SDCBP, DCSTAMP, ARHGAP30, C5AR1, RASGRP3, GBA1, BLM, COMMD9, MBNL2, RAB42, APOE, AQP9, LGALS3, DCAF7, PSAP, PDXK, SLFN11, MACROH2A1, CD300LB, PLK1, KLHL6, TFEC, TMEM26, TESK2, LGALS9, KIF11, TOP2A, EZH2, MCUB, HPCAL1, EFTUD2, CPT2, PIK3AP1, GPAT4, KBTBD8, CAPG, SIGLEC7, SNX10, SHTN1, CTSD, ADAM8, MMP7, CD82, APBB1IP, BIN2, IQGAP2, TIAM1, HTT, LSP1, DLGAP5, DPP4, LILRA6, RALA, GNA13, MBP, PABPC4, CTSZ, PGD, CYB5R4, CYTH1, NEDD4L, TEC, DOP1B, GRB2, EZR, GRN, NSMAF, NUF2, MFSD2A, MMP9, CLSPN, RAB7B, MYO1G, IFI30, SLC36A1, SLC28A3, FAR2, TCIRG1, NLN, CXCL16, GNS, KCNN4, ITGB2, CD68, CSTB, DOCK8, ASAH1, PTPN22, SHCBP1, MANBA, LPL, CD44, ARSB, CLN8, FUCA1, PPIF, KCNAB2, CDH23, ABCA1, SNTB1

Column: mmc2.xlsx-PPI-node2
Genes (257): PSAP, PBK, TEC, SOAT1, HK2, CLSPN, NETO2, CD180, CTSL, SNTB1, FNIP2, LGALS3, EZH2, P2RX7, SLC11A1, PTGS1, NPC1, DOCK2, GALC, PAQR5, DLGAP5, SLC4A8, GUSB, ITGB2, TMEM37, CTSB, MYO1G, SHCBP1, ZNF267, GLUL, VAV3, PPIF, ASAH1, TNFSF15, TMEM26, NUF2, CD44, GM2A, SLC35F6, NEU3, TBC1D2, PI4K2A, CA2, PLK1, ATP6V0D1, PLIN2, MMP7, PTPRJ, RASGEF1B, GREM1, CCL3, HSD3B7, CD36, ATP6V0D2, SPP1, GPNMB, MANBA, DPP4, RAPGEF1, MKI67, ITGB7, FGF2, FANCD2, PGD, TMEM51, SYK, ATG7, GPAT4, CXCL16, MACROH2A1, PSEN2, RRAGD, RAB7B, NCEH1, GLB1, JARID2, HS3ST2, GNS, RASGRP3, CD300A, RUBCNL, GALNS, FUCA1, PRC1, TFRC, ZFYVE26, RGCC, CD82, KMO, LGALS9, PLD3, MAPK13, STXBP2, MS4A6E, NR1H3, STK10, PABPC4, MYO5A, PIK3AP1, FGR, PLAUR, SIGLEC7, DCSTAMP, SNX10, NABP1, TIAM1, SGK1, ITGAL, NCAPG2, KCNN4, CNDP2, PLA2G7, CD84, CIT, SLC36A1, GGA2, RCAN3, FMN1, LILRB4, TUBGCP2, PRR5L, ATP6V1H, BTK, USP2, SDS, TIMELESS, SLC6A6, GPD2, PCSK6, APOE, CEP55, ITGAX, SCD, NUP210, DOP1B, EFTUD2, TPX2, TPP1, PLXNC1, CENPF, ST14, FGL2, HK3, SPN, TCIRG1, DCAF7, LAPTM5, ATP6V1A, TMEM140, CCR1, CTSS, RMDN3, NTAN1, RBM47, UBASH3B, HMMR, PDXK, RACGAP1, SIGLEC15, CDCA2, CCRL2, MELK, SLC29A3, TOP2A, IQGAP2, PLEK, SELENBP1, GSDME, SLC16A6, SULT1C2, PILRA, SIGLEC9, DOCK4, S100A11, KIF11, SLC9A7, CPM, EZR, TFEC, DOCK8, SPAG5, ZCCHC2, STX4, TRAF3, ATP6V1B2, IFI30, CD68, SLAMF8, CD300LB, HEXB, SLC39A11, VIPR2, HTT, STK38, HPGD, CTSD, IGF2R, GRN, DMXL2, LCP1, H1-5, PPARG, SKA3, KNL1, DAPK1, LSP1, ITGAM, GNA13, IRF8, FERMT3, NEDD4L, BUB1, CTSZ, SSBP2, CPT2, GNPTAB, IL1RN, VAC14, OPN3, DRAM1, MAN1A1, ACP5, WDFY4, LPL, FAR2, GPR137B, RUFY1, PLEKHB2, LIMK1, NLN, NCF2, NUMB, CDH23, FANCI, CYP27A1, GRB2, NUSAP1, ACSL1, NCAPG, KBTBD8, SDCBP, WDR11, GBA1, PTPN22, MME, NCSTN, CD83, DAGLA, RALA, GLA, APOC1, TNFRSF9, RNASET2, MMP9, MBP, MITF, KIF14
